Source: Rummagene, which extracts columns of genes from supplementary tables. Genes are given as human symbols even where the study used another organism, and not in the table's order.

Genes (5): MMP3, DCN, COL2A1, MMP13, HMOX1
Column: jir-17-3825.nxml-Table_2-Antibody

Paper: PMC11189312
